Paper: PMC6332535
Source: Rummagene, which extracts columns of genes from supplementary tables. Genes are given as human symbols even where the study used another organism, and not in the table's order.

Column: 12881_2018_725_MOESM2_ESM.xlsx-Sheet1-Unnamed_8
Caption: in the proband. Variant isolation was performed with a strict workflow (Fig. 3), and 1**2**  Detailed annotation of the retained 129 variants. ACMG standards were used for variant classification, and the OMIM database was used for priority analysis of the phenotype matching. (XLSX 47 kb)
Genes (121): VCF2, OR52K1, OTOA, CHP2, ATP8B4, SACS, CLCA4, GGA3, REG3A, GTF3C5, BRCA1, ADGRF3, CHD1, NHS, KRTAP1-3, RRS1, WIF1, PEX14, SMKR1, DBR1, DDIT4L, DNAH11, ALDH3B2, AHNAK, DENND10, ELK3, MAGEL2, FMN1, FCRL3, CTAGE1, FAM47B, ZNF625, ORM2, SLC39A2, TREH, NINL, SLC75A1, MRPL16, BBS9, RRBP1, ZNF717, SLAMF8, ACRBP, XIRP1, HAVCR2, MUC3A, ATR, IGSF3, ACSS3, NPHS1, FOLR1, CWH43, PCDHA1, AVIL, KNSTRN, DDX51, CLN3, CEP295, USH2A, DNAH7, CRYBG2, ASAP3, ANKHD1, CFAP95, LARGE2, PRSS38, OR4Q3, GPX5, ZNF565, NRIP3, KLHL27, POU6F1, BOC, TBC1D10A, C9orf43, ZNF77, ZNF646, ZFAND4, OR1B1, MYADML2, MYL10, SPTB, ZDHHC12, FAH, ATP8B3, ITSN2, ZNF665, SLC2A2, PHLDB3, PCSK1, TTLL1, ARSD, OR10J5, PARP8, SFT2D1, RAD9A, SLC4A4, B3GLCT, ZNF141, SCIN, LATS1, FBXO36, ADAMTS6, PRSS3, OR2L5, IP6K3, ALDH1L2, TAS2R31, TSPAN16, MTCH2, LRBA, FIBCD1, PSPH, DOT1L, NISCH, IGHMBP2, CIDEB, ECSIT, DNM2, APBB3, CPA3
